Gene lists read by software from the paper's tables and supplementary files (Rummagene). Names were converted to human gene symbols, whatever the organism studied; row order is not kept.

Genes (2175): JAK2, SH3GL3, TRAF4, TOP2B, COL1A1, EIF2AK3, PLA2G1B, PAX3, EHF, RACK1, AKAP12, TNFAIP3, PTPN12, MAP3K11, DAPK1, RRAS, GPI, MAFB, CASP8, PRKRIP1, GMFB, PUF60, MMP7, TP53I3, BMX, TNNI1, PSEN1, STK36, CDK5R1, LZTS2, SOCS1, PRKD2, PIM1, SIRT1, ITGB3, SAFB2, RAD17, JAK3, WNK1, CHEK1, KDM3B, ARG1, CXCL2, CXCR4, ACVR1, EXT2, VWF, CAMP, TSC2, HIP1R, BRMS1, TOB1, ADRA1B, CPAP, FEZ1, MAP3K13, BIRC3, DACH1, LIN7C, KRAS, ANAPC7, FANCC, EPAS1, FIZ1, SNX1, PRNP, TMEM161A, DDX3X, ZFAND5, STK24, MLXIPL, DYRK1B, POLR1D, RBX1, E2F4, DOK5, MAPK8IP2, BAK1, BRD4, NR2F2, FGFR2, NOTCH4, COMMD1, GIPC1, SMARCA4, DUSP6, MLH1, ADRA2B, KDM2A, GTF2F2, EPHB1, GNA13, LRP8, FURIN, DDIT3, BRAF, POLR2B, MCC, PPM1G, SPRY2, TESK2, APPL2, PDE4DIP, PML, CEP250, SOX4, TRIM33, PLAU, RPS6KA3, ANKS1B, HOXB13, APBB1, MLLT10, NEDD4, PSMD1, SPHK1, MXI1, FANCD2, TGFBR2, CDC5L, TNIP2, DST, PTPRN, VCL, TNFRSF8, LSM1, FYB1, ATF3, LTF, EIF3E, TES, MAFK, ID3, TRIM24, STK39, FYN, KSR1, NTRK1, PAPOLA, PBK, EGF, LATS1, PSMC3, IER3, IL1B, BAX, BCL10, SUMO3, GALR1, YWHAZ, MNAT1, IRAK1, VHL, PRDM4, SHPRH, PRKCQ, MAPK12, TLE1, AMHR2, PPP1R17, TSHR, RBL2, KLF4, PDE3B, BTRC, BIN1, F8A1, TFPT, AVPR1A, FHL1, BLK, PCM1, IL6ST, PDGFRA, SFPQ, BAD, TUBGCP3, DDR1, GSK3B, DLG1, GH1, RHOD, EP300, JAG1, CHRM1, PLK1, SKP2, MTUS2, POLR2A, MYF6, FOXP1, HOXD13, TIMP3, AGT, CNKSR1, XIAP, PATZ1, MLLT3, ILF3, PRMT1, DRD1, LRP1B, PBX1, MAFG, SPI1, PTH, MINK1, CLDN2, RAB22A, XPO1, NEK6, STRAP, MAPK11, KISS1, RAC1, NFKBIA, FCGR3A, RNF216, NCOA3, CBL, RAB3B, TGFBI, NEBL, TH, GTF2H1, ID1, GHRL, PTPRF, NOTCH2, PLAUR, IHH, GYPC, PRKCB, BRD2, PTPN23, SMG1, CALCR, FBXW11, ERBB4, MAD1L1, TRIM28, ADAMTS1, MAPK3, MST1R, ECT2, SIN3A, CDC42, NRBP1, MCM5, MVP, RHOH, NAE1, SLC6A4, GTF2F1, POLR2H, PLCD1, MAML3, EPHA5, PIK3AP1, SH3GL1, ZFYVE9, SCGB1A1, CCS, PIAS2, CPB2, MCF2, H3-4, MAPK10, DGKZ, AKAP1, TP53RK, FOS, MED23, FBXW7, TNIP1, CD81, CCNK, WNT5A, ETS2, PSMB5, TGFBR3, CNR1, MSH2, ESR2, MAFA, EGR1, CLSPN, POLE2, TRIM8, DAPK3, RBM14, CAV1, ANXA7, FGF10, SMAD7, PRKACA, ELAVL1, LIFR, F8, RAB14, ZBTB18, SUFU, KLF10, VAV2, TCHP, SDC2, RAP1A, SAFB, PTPRR, LCP2, BCCIP, CCNT1, ELMO1, PLA2R1, PLEK, MAML1, FER, PPARA, ACACA, RAP2A, PIK3C2B, NTRK3, E2F6, IL2RA, RFC1, TRAF3, MPP3, TCEA1, GSPT1, MTOR, INSRR, FGFR1, SUZ12, UPF1, PRKCG, ATRX, COL4A1, AXL, ETV5, UBE2B, FNTA, PTPRC, TRIB3, NOS2, BCL11A, TWIST1, DVL3, HLTF, DDB2, CENPE, TAB3, MPL, BAG4, PRKG1, KPNB1, EFNA1, PPP1R13L, CDKN1B, CAMK2B, DUSP12, AFF1, CCNB2, PAEP, DGKD, STK35, SUMO4, CCNC, TLX3, PTK2, DAB1, PAX6, RYK, COPS2, DUSP7, CXCL1, CDC23, IGF1, THBS1, CTLA4, COMT, PCGF2, RAB11B, LIMK2, TJP1, CLTCL1, SMN1, MOS, HSP90AA1, RIT1, EPS15, MDH1, PARD3, JUND, UIMC1, ACTB, MTA2, TP53, POLR1G, YY1, TRAF2, FGF2, SRC, AMH, PLCG1, KRT14, CDH2, FGF1, PFDN2, DAB2IP, ADRB2, CDC25A, GUCY2C, MAPK1, ASF1A, ZMYND8, PHB2, CDK2, PRDM2, VAV3, FGF3, UBE3A, TRAF6, PNKP, EPB41, TUBG1, B2M, ANGPT1, TFG, HESX1, RXRA, POLR2L, P4HB, CEBPB, CFL1, RGS16, CHAF1B, OBSCN, FOXH1, CDK2AP2, IFI16, RBP1, CTNND1, ATF1, PIK3R2, GRB14, IL3, CLTC, NFKBIZ, S100A8, ELK1, COP1, NUP88, DLGAP5, CDK5R2, ING4, NPPA, MATK, PTPRT, HADHB, ITIH2, PTK2B, F10, PTHLH, NOTCH1, CD1D, PRKAA1, IRF3, NR5A1, AFDN, DLL1, CSNK2A2, NR4A3, ANAPC2, RORA, IKBKB, RAD54B, FEN1, CHIC2, ELANE, DCUN1D1, RAD52, CCND3, SSRP1, CNOT7, PRKDC, SPEN, NFYC, LCP1, MYH9, TGFBRAP1, TNIK, RAD9A, CRY1, PEG3, ARHGEF12, PTPRH, MGMT, TRIP11, RUVBL1, RGCC, SPRED1, PRTN3, SRPK1, TGFB2, CDK5RAP1, PFN1, CDX2, CA2, CBX5, GSTP1, DCC, IGFBP7, PAX2, CD58, PRKAB1, HDAC2, ZIC1, THOP1, ELP1, ITGA6, FBN1, MTSS1, TRAIP, NUP153, AIFM1, SCNN1A, HSF2, TREX2, CNTN1, SPDEF, TFDP1, CD9, CREBBP, TOP1, BMPR2, SKI, MORF4L2, JUNB, PRKAR1A, KIT, CARD11, ACVRL1, RPA2, LHX4, FAT1, RAPGEF1, AKAP3, CCNH, SERPINB2, NFKBIB, CXCL10, DLG3, NME1, TRIM13, XRCC4, VDAC1, REV3L, PLCE1, FGFR3, RRAS2, INPPL1, SNRPE, TGFB1I1, RFC5, PABPC4, SHC3, SPTB, PRKN, CUL2, TRIM21, EIF4A2, SYVN1, INHA, GJA1, MRAS, NUMB, PHOX2A, TNFRSF10B, MARK4, MAP2K6, TP73, CXCR3, DMPK, RBAK, IL31RA, RBPJ, ZEB2, SIAH2, ITGAV, TFPI2, EIF2S1, RNF7, ZEB1, KTN1, CD44, GIT1, POLE, TERT, PICALM, RUNX1, BLNK, EPHA7, MAGEA1, CSNK1E, MAST2, TRIO, NBR1, HNF1A, AGTR1, PAFAH1B2, CTTN, RIPK1, MAPK14, CAMK2D, ALPL, DYNLL1, KRT8, RAB5C, AHRR, BMP1, APTX, OXSR1, AGER, ABCB1, ZMYM2, EPOR, EDN1, MBD4, CDKN1A, FOXA2, DUSP1, FASTK, GLI3, CDC37, CCNG1, NHERF1, TFE3, IL1R1, RAP1GDS1, TSSC4, MAPT, LYL1, MAP1B, CASP10, IRAK3, UBQLN1, STAMBPL1, DLG4, TLN1, CDK11B, LAMA4, BEX2, SCNN1G, TNS2, SS18, NUMBL, PDPK1, RAD50, LIG1, TP53BP2, MFNG, RAB6B, PIM2, FABP4, NCK2, SH2B2, MYOG, RAF1, IGF2R, RAB3D, RUNX2, EMSY, ZNF675, EGLN1, SS18L1, MAML2, ABI1, DVL1, SENP2, ARHGAP26, RAB33A, TFEB, PAK4, PDLIM4, XPC, WRN, LSM2, PKN1, PRKCZ, ERC1, SMAD1, AFAP1L2, RAPGEF3, CCK, GTF2A1, SMURF1, SRY, ETV4, KPNA2, MC1R, MLLT1, S100P, SSX2, APPL1, DLX5, TP63, RAB1A, ELF3, GAP43, ALK, FZD2, MAP2K3, RNF41, CRKL, CFLAR, GRB2, RNF8, ADCYAP1, IGFBP4, PRAG1, RB1, BTK, CDK3, BCL2L11, REPS1, NF1, GDNF, BDKRB1, CRADD, KDR, NSMAF, GAS1, ST14, GNA12, RANBP2, DOK4, OGG1, PLEKHO1, DIABLO, CD40LG, PPP2R3A, SNCA, FOXO4, CA12, ERCC3, SMARCC1, CAD, RBBP8, MEN1, ALB, ROS1, JDP2, DCAF7, ERAP1, PTPRN2, HDAC3, BRCA1, RAB17, UBE2E1, CAMK2A, RBBP4, DNAJA3, ELOB, JUP, TLR2, ENG, UBE2I, MBIP, GAS7, UBE2D3, NDN, ANXA5, SH3KBP1, THY1, MARK3, FBLN1, TNNI3, MAST3, BTG3, NR4A1, BRI3BP, AKAP13, CHUK, MADD, RELB, PLK3, GRB7, IL17RD, INHBA, RBBP5, MAX, APOE, PDGFRB, ANG, MAPK15, FBXW5, RB1CC1, WWOX, BAZ1B, S100A11, PSMC2, SOCS3, SMG5, RAB7A, DUSP5, PTPRA, ZFHX3, ULK1, THRB, MBP, RAB25, CABLES2, RPN1, ENO1, KAT6A, MYBL1, TSG101, RPL10, KLK3, DRD2, CD151, TRAT1, GLI2, BIRC2, RNF4, TOP2A, PITX1, POU2F3, RPL11, PTCH1, FGF5, BTG2, YWHAG, CAMK1, PDLIM5, VAV1, CCNDBP1, PRMT5, BECN1, RPL7A, SIRT2, TCF3, IFNAR2, PIK3C3, FUNDC2, DNMT1, RFC4, PAXIP1, EEF1A2, TSPYL2, NR3C1, EXOSC9, TOM1L1, NCK1, CASP3, POLR2G, TYK2, TNFSF12, ELK4, SDCBP, SMAD3, MAP3K5, AGO2, SOX1, SERTAD1, ZBTB7A, SDHC, FOXG1, CDKN3, ACTA2, MTCP1, TNFRSF4, ADAM12, ACP3, MLLT6, CCL4, GNMT, CSRP3, FGR, PTBP1, CTNNA1, IRAK4, PTMA, EPHA8, IGF2, VEGFA, EWSR1, PTGS2, SOD1, AKT1S1, KALRN, HOXA1, DDX11, RPS6KB2, RINT1, ING1, ESR1, PSEN2, NR2C2, HLA-G, SIAH1, PITPNA, CACNG2, POLD1, CDKN2B, DIAPH1, PTPRD, BANP, DUSP19, RRM1, NXF1, BCL3, CALR, IKBKG, ERBB2, PEA15, ADCY6, PAK3, IFNGR1, CHN1, NUAK2, CTNNB1, ELOC, LGALS3, HIP1, IL12RB2, TUBB, PTEN, SUV39H1, LMO1, IKBKE, BCL2, SCYL1, GP1BA, ERN1, DUSP3, NKIRAS2, FZD9, UBE2A, EIF4E, PRKAR2B, PIAS4, PLK2, FOXO3, FHIT, PGR, RAB10, AKAP14, TPD52, SHH, SYK, XRCC6, POU2F2, INPP5D, TXLNA, DNAJC3, FRS2, SLC9A1, GTF2I, GAB1, CD38, MAP3K2, FAF1, PIN1, NLK, AKAP5, HMGA1, HPR, ADD1, MAP3K20, HNRNPL, CREB1, GABARAP, HHEX, EPHB6, RECQL5, RELA, HIPK2, ADIPOR1, MAP3K12, MUC1, MECP2, UBR1, GRK2, PLK4, TARDBP, CEACAM1, HES6, DFFA, NIT1, EIF2B5, RAD54L2, CBFB, MAPK8IP1, ONECUT1, CDC16, MAP3K3, PIK3R3, CCN2, RAB9A, CDK17, PRLR, EPN1, CD8A, OPRK1, KLF11, ABL2, PRKCD, UBTF, KLK1, AKT2, TAOK2, CUL1, TBP, MAST1, WEE1, RAB5B, PAX8, PIAS1, FGF4, RASSF5, VCP, NDRG1, HRAS, RASSF1, CUL4B, TPR, EFNA5, RAD23B, DSP, ING3, NRTN, MAPK13, EPHB3, TNFSF10, BMP2, RABEP1, COPS5, NR2F6, PRKCE, FCGR2B, PER1, EDN3, CXCR2, MAP4K5, EYA2, GAPDH, ARHGAP35, GLRX3, HSPE1, SYNCRIP, WASL, STK40, MCL1, NOP53, SUPT16H, ASAP1, RPS6KA6, TGFB1, NFKB1, MALT1, THRA, NEK9, NSD1, HCK, E2F2, CCR7, NOVA1, APC, MRE11, CSF1R, KCNE4, MAD2L1, INS, GABBR2, PPARD, HNRNPK, MAP4K4, PPP1CC, YBX1, RARA, MAP3K8, HEXIM1, RANBP9, ID4, CHFR, CKS1B, PDCD6IP, FOXP3, PLSCR1, GSK3A, PNRC1, CALCA, IKZF3, SMARCB1, GAB2, ADGRB1, MAPK4, HOXA13, CDH1, GADD45B, CDKN1C, RAP1GAP, NFYB, ZBTB33, MOAP1, PPP2R2A, SMC5, ERG, CDK13, BMPR1B, YWHAB, IGFBP3, SERPINE1, RBMY1A1, TRAF1, BDKRB2, GTF2A1L, PRRX1, STAT5B, PTCH2, CD4, COL17A1, GTF2E1, XAB2, FCER2, SRSF3, USP33, SSX4, BRCC3, PDIA3, CDK7, TIFA, RPS6KA1, ADAM17, ADAM9, ELN, CDH11, DYSF, QKI, RHOC, HIC1, SMURF2, PDK1, TANK, DUSP10, MAP2K2, NAA10, MKNK2, AIP, BLM, STXBP1, HLA-B, NRIP1, TAF7, RAB8A, TAPBP, HIF1A, GPC3, UNC5A, CASP8AP2, SMAD5, E2F3, TPM1, ZC3HC1, NRP1, HOPX, PSMD7, USP2, DAP, ELOA, TCF7L2, IL6, OTX2, F5, ATF2, SPRED2, TCL1A, TRIM3, EIF2AK2, HUWE1, GFI1, PLIN3, ADAM10, MUTYH, PRKAR2A, PRKD1, MAP2K5, KRT18, PAWR, KRT7, DUSP16, MAF, CERS2, CCNB1, VBP1, CDK16, CAMK2G, PFDN5, NCSTN, HOXC13, F2, PRKD3, NKX3-1, PTPN14, MRTFA, IL2, PTPRM, CXCL8, SET, ARAF, AURKA, CSF1, LMNA, CHEK2, PTH1R, CLK1, ACP1, AURKB, PHB1, FZD6, NFKB2, PA2G4, EPHA2, NPR1, INSR, MMP11, PTPN1, TNFRSF1B, CSK, ELL, MAGI3, RAC3, PIK3CG, EXOSC10, PLOD3, DKK1, MITF, KIF1B, HNRNPU, MIF, NGFR, PDGFC, CCL2, FRAT1, FZD7, PIK3CB, DEK, RNF40, SLIT2, PAK5, TMF1, PIDD1, SMARCC2, ANP32A, FBL, SMC1A, PROS1, STAT2, ETV7, LAT, PTPN4, GRK5, PTPN2, TCF4, RAN, CASP2, ARHGAP5, UBE2D1, NRG1, IGHMBP2, PLEKHA1, BCL6, FOXA1, RBM4, DPM2, NOG, PTPN5, PROC, MORF4L1, TYRO3, JAG2, CASP9, HMOX1, NCOA6, PILRB, CAV2, MSH6, SPINT2, NCOA4, RHOB, OSM, CSF2RB, MAPKAPK5, SSBP2, PDCD2, ERCC6, MEF2C, EIF5A, YWHAE, ANAPC5, FAS, DDB1, GTF2H4, SP1, NR0B2, ESRRG, USP4, LIMK1, STAP1, CDX1, F2R, PRKCH, SCNN1B, AGXT, CCNA2, SELP, PDGFB, PARP2, KAT6B, CDKN2A, SMARCE1, RAD1, POU1F1, PTPN7, ALOX5, FOXO1, IFNAR1, UBE4B, SOS1, RFC3, DHX9, MDM4, RPS6KB1, CKAP4, ARRB1, GAK, APAF1, SF3B4, EPHA6, RUNX3, ZFP36, IRF1, NCKIPSD, DAPK2, PRKAR1B, PTPN11, FLNA, FGFR4, TNFRSF10A, HTT, JUN, PPP2R1B, ATXN3, MAP2K1, EPHA1, CUL7, ISOC2, PAX5, NTRK2, EEF2K, RAB5A, BCL2A1, HLA-A, HSPA1B, RALGDS, AMOT, CEBPA, PAX7, POLR1E, PCBP2, EIF2B2, PKIA, VIM, NBN, TLE5, P2RY12, BRSK1, E2F1, SOX7, ILK, HSPB1, PTPN21, IGFBP1, SNX4, DEFB1, HNF4A, ADCYAP1R1, FANCL, COL1A2, TXK, SERBP1, TIE1, CCNB1IP1, NEDD8, CD6, PRL, BRF1, ZBTB16, ETV6, PROX1, HIPK3, GLUD1, SMAD6, MAP3K4, TBK1, MDM2, RAB11A, PAK1, MKNK1, PSME3, PPARG, NCR3, POLR1C, RARG, TTK, CD59, EPHA4, UBE2L3, PTPRZ1, DNM1, HBP1, NCOR1, GRAP, MYCL, GATA1, TSC22D1, UBR5, GNAQ, DTX1, CD7, GLI1, RCHY1, POU5F1, S100A4, IKZF2, ERCC5, IL15RA, FSD1, RAPGEF4, TRRAP, PTPN3, KIF4A, HCRT, ACVR2A, RUVBL2, MAP2, TGFBR1, EPB41L3, MAPK6, PBRM1, ACVR1C, EPB41L1, APOA2, ARRB2, CTCF, SMAD4, DAB2, RET, PRPF6, GADD45A, TNF, NUP62, ITGB4, HBA1, DHH, KLF6, SKIL, TPM4, TAF1, PTPRK, MAGI1, ITGAE, PLCG2, AXIN2, CTBP2, APEX2, G3BP1, RYR2, CSNK1A1, CD247, SH2D3C, HBEGF, RAD51B, SOCS6, CADM1, KAT5, TLX1, GPHN, BHLHE41, TAL1, ITGA5, ANXA1, HMGB2, SYT1, H2AX, RALA, GHR, NF2, POU4F2, HOXD11, EPHB4, RAB2A, NFYA, MCM3, TNFRSF17, ACVR2B, TP53BP1, PAK2, FANCG, HDAC6, GRK3, CHMP1A, PTPRE, YEATS4, HGS, DAXX, CYLD, RGL2, XRCC1, LPP, DKK3, NUP214, EDNRA, IL21R, CDK4, KCNRG, TNC, GRK1, DPP4, TNS1, WNT2, BSG, PTPN6, IRS2, CDC25B, POLR1A, PPP2CA, FUS, RPA1, POLH, UHRF1, CCNE1, TAB2, UCHL1, PPP1R1B, TCF12, DDX5, PLAGL1, PLD1, MAPKAPK3, KIF13B, RALB, CSNK1G1, DUSP9, CIITA, TIMP1, TNFRSF11A, KHDRBS1, BMI1, TRADD, PTK6, RYR1, GADD45GIP1, PPM1A, CAMKK1, YES1, ASCL1, SERPINA3, RTN4, CABLES1, AMY1A, MAPK7, BIRC5, CBY1, CDT1, WT1, HFE, CD226, NONO, ANGPTL1, GTF2H3, CDKL1, SAP18, DMTN, RPS10, EIF2B1, MCM7, TADA3, STK11, RUNX1T1, DMTF1, RARB, MMP9, PTPRG, GADD45G, GATA3, ING5, UBE2V2, CDK2AP1, SERPINA1, PSMC1, ADCY5, LYN, SPSB1, LIN7A, TTN, TFAP2A, NACA, UBE2D2, FOXC1, SFN, RPS6KC1, PLAAT3, ATR, IGF1R, CDC7, DLG2, LCN2, TSC1, PRKCA, FGG, MYOD1, PSMC3IP, DDR2, SMC3, CBFA2T3, KAT2B, MELK, CCDC136, CRYAA, BUB1, DOK2, PARVG, KLK6, S100A2, ANXA2, LEF1, MAEA, SMAD2, IFNG, ANAPC10, REL, RDH5, TRPC4AP, EZH2, KMT2A, FES, NUP98, BLOC1S2, UTP6, NFE2L2, RAB38, RAB6A, IQGAP2, ARF1, UBC, ADCY8, DGKA, CD3E, HNRNPD, ERCC2, TLR4, TARBP2, SCN5A, NCOR2, LRP5, EDNRB, NR1D1, RPS6KA5, S100B, PTPRS, IRF4, MYO18B, PAK6, TNNI3K, PARP1, EEF1A1, CDC6, C3, MYCN, FBXO4, DCX, WNK4, TPM3, PDC, PRDX3, POLI, NAP1L4, KCNQ2, CAPN3, NUMA1, RAB3A, KSR2, ROR2, CRYAB, MAP3K14, WNT4, LMO4, CEP55, CHAF1A, FZR1, LMNB1, LRP1, GABBR1, MARK2, YWHAQ, PRKCSH, KPNA3, PRP4K, EIF3I, CRK, DOK1, UBB, PELP1, MET, CDC27, FSTL3, TMBIM6, DAAM1, IKZF1, GOLGA5, MXD1, MBD2, MDC1, AVPR1B, EDA2R, APOA1, HTRA2, PHGDH, BCL11B, BCR, SNX2, CIT, BBS10, BAG1, PKMYT1, CREG1, ABL1, FLT3LG, ADORA2A, WNT1, FCER1A, NRAS, MYBL2, FLT4, KRT17, MMP2, ATF4, CLCN5, POU2AF1, HGF, DPF2, ITGB1BP1, PKD1, CDC25C, TREX1, MSN, F7, PEG10, LAMA5, CDKN2C, ATM, MERTK, CDK6, IRF8, NELL1, MPDZ, SLBP, PTPRB, KLF5, TNFRSF1A, NFAT5, MAP2K7, HIPK1, ITPKA, STAT3, CAPN1, RING1, NUAK1, DOCK1, AGTR2, VLDLR, CCND2, PACSIN1, RAB33B, POLB, CD82, FKBP5, SH3BP5, SVIL, CFTR, RAP1B, NUCLEOLIN, STUB1, MDFIC, AP2A1, CSF2, CHD3, RAB4A, NACC1, HOXC10, TK1, FEM1A, WAS, NGF, KDM5B, RALBP1, ELK3, HSPB8, TEC, IRS1, PTPN13, ITGA4, AKAP7, KPNA6, FLI1, APLP2, UBE2N, ZYX, SREBF1, IL10, SMO, AXIN1, PTTG1, BRCA2, CYBA, PPFIA1, ZMYND11, PCSK7, PTPRJ, RAD51, RAB31, CDK9, NCOA1, TAOK1, ZAP70, MAPK9, PRDM16, SPAG9, HDAC1, NCOA2, MAPRE3, DLL4, LASP1, PTPN18, FOSB, APP, F3, RAB34, ACVR1B, ERRFI1, MLF1, SOD2, LRPPRC, PRKAA2, PPP2CB, SGK1, FZD4, WTAP, SUMO1, MMP25, HIF1AN, FADD, FXN, FKBP8, BANF1, FLT1, BRD7, TRPM7, BORA, LDLR, TFRC, CPSF3, TOM1, PON1, TNK2, CCNT2, TUBA1A, PTPRO, HMGB1, CDC73, PIAS3, BNIP3, LRP6, RASGRP4, HINFP, MYOT, TTR, BAG6, DRG1, CP, RAB18, ST13, CBX1, FBXO7, VANGL2, GNAS, TRIM32, HDAC8, FANCA, DCP2, HMGA2, E2F5, RAB37, KISS1R, GNA15, CAMK4, NEDD4L, EPHB2, FZD1, SPP1, MTIF2, TERF1, HSPA8, HOXA9, STMN1, COPS3, SNW1, SAE1, TAB1, PECAM1, MAP2K4, CRY2, APEX1, ITK, BUB1B, AKT1, TRIM27, DRD3, CEBPD, SALL1, HAX1, RBBP7, BRIP1, DVL2, LMO2, GUCY2D, CUL4A, CARM1, SKP1, FANCE, DAZAP2, ULK2, ERBB3, MUSK, POLA1, RBL1, CTBP1, CITED1, TPH1, HOXA11, ENC1, ETV1, SGK3, NDUFA13, APOC1, AKT3, MYB, PEBP1, GRP, FOXP2, IL4, PPIA, CRHR1, CSNK1G2, HEY2, WNT7A, SORBS1, FZD5, PICK1, CUX1, STK4, SELE, HIVEP3, STK3, GNAT1, ITGB1, RAD18, ELAVL4, TACC3, SLC4A1, TGFB3, FOSL1, TOPORS, AKAP8, EGR2, DUSP4, NMI, YAP1, HOXA5, EGFR, ALYREF, FNBP1, JADE1, EPS8, RASAL2, AKAP11, CLU, PLAGL2, MAPK8IP3, OGDH, USP11, PF4, EYA1, CDK14, PTPRU, LZTS1, IRAK2, DMD, RNF139, ITGAL, TOPBP1, NIN, DYRK1A, ABRAXAS1, LAX1, PKN2, TICAM1, GNAI2, HTRA1, EIF4EBP1, NPM1, RIPK2, TFPI, CSNK1D, MYO3A, CERT1, MAP3K7, TOP3B, PDK2, PPP6C, CDH13, PSIP1, TEK, AFF4, CSNK2B, JAK1, L3MBTL1, NKIRAS1, EPHA3, SMARCA2, ETS1, FN1, RELN, GAS6, AHSA1, FLT3, RHOA, ROCK1, PRKCI, ADRA1A, IDH1, NEK1, MAPKAPK2, LDOC1, BCAR1, PLD2, TAL2, MAP4K2, SUMO2, STAT5A, CREB3, PCBP1, EID2, RASA1, HERC5, POLR1B, RGL4, PLAG1, YWHAH, HSPA1A, BARD1, NQO1, SFRP1, OLIG2, MAFF, FBXL5, PCNA, SPN, LLGL1, CDK12, UPP1, HLF, DNMT3B, MYC, WIPF1, CDC34, F13A1, CSNK2A1, STAT6, CLEC4M, CBLC, RAB35, BMPR1A, ABI2, GOPC, SKAP1, KITLG, G6PD, EIF4G1, FZD8, CHRNA4, HEY1, SCRIB, MAS1, AR, TAF15, RAB8B, KCNE3, RIPK3, RAB27A, STEAP3, ARHGAP29, ARNT, NOTCH3, ADIPOQ, PIK3CA, ANK2, MECOM, RPS6KA2, RPS6KA4, CCND1, SQSTM1, KAT7, SFRP2, SAP30, GFRA2, MAP4K1, CXCL12, STAT1, PDX1, CEBPG, HHIP, CCL11, AGAP2, RPL4, NGB, CKS2, ZNF331, SCYL2, ZNF384, PRKG2, CBLB, XPA, LIMD1, ITGA2B, NPR2, EYA3, BACH2, MS4A2, PLEC, NFKBIE, STK38, HSP90AB1, BTG1, IGFBP6, LCK, PRDM1, MAP3K10, KCNQ1, CRIPTO, RAB13, RBM5, SNIP1, MEF2A, MAPK8, MARK1, GATA6, SHMT1, ITGB2, FKBP1A, C5, IGFBP5, DLK1
Column: mmc15.xlsx-Supplementary_File_S4-Unnamed_1
Caption: Supplementary Table S4Gene sets used for enrichment

Genes (1741): TAF9, LTBR, LIG1, RELB, RAD52, IL18, AIP, ATF5, TAF1, EXOSC9, GRB14, BAX, PRRX1, NR2E3, DMD, IL1B, GFER, MUC1, GCG, MKNK2, CD55, PTPRG, ENC1, FLI1, MACROH2A1, ZW10, PARD6A, CDC37, PI4KB, NEK6, PLG, CAV1, GPHN, TSSK1B, MAP3K2, PTPN23, ITGB4, NTS, CLNS1A, PIK3CD, KCNQ1, GLI3, FLT3, ACVR1C, AXIN1, PSMA5, GPS1, IL3RA, OTX2, SH2D3A, LHX1, PIK3C3, GAS1, RHOG, CHAF1B, PORCN, LIME1, PRF1, NGF, PYY, THY1, ILF3, VIP, MAPK4, SPTBN1, TAOK1, DBF4, PTK2B, CELSR2, TGFB1, DUT, GHRL, GATA4, HEY1, NUMB, CCL4, EZR, RARG, DUSP6, JUN, FLNA, MMP3, CADM1, FGF5, PRKCD, PRKCH, HIRA, MAP3K11, PAX9, MAP3K10, CD59, PAX3, NPPA, FOSB, S100A7, MIER1, GAD1, BRCA2, SMAD2, EPOR, TERF1, TNFRSF10A, PGR, BCL2, CD40, VDR, IHH, GADD45A, CRIP1, KPNA2, KCNB1, PHGDH, CXCR3, RPS6KC1, GAL, LAT2, TXN, UNC13B, TCF21, SCN5A, MTOR, REPS1, DMPK, LILRA3, THBD, NCOA6, CDKN2A, DNMT3A, SKP1, MAPKAPK2, RAC1, PTPRM, GPR135, F3, TPM1, MAP2K3, POU2AF1, SOX5, TPM4, PEX10, TF, SMARCA4, ABCC9, CTSC, PTPN14, SOCS1, PTH1R, HTRA2, KALRN, PEX6, ELK3, TRIM28, SIRT1, SOX3, PTPRR, BCL3, COPS5, PSMB7, SYK, S100A11, PRKAA2, DLL4, MAP4K2, RRM2, GRK6, PAK6, STRN3, COPE, BDNF, TADA2A, CLDN11, MPP1, ODC1, PSMC5, UCP2, ZNF638, FOXO1, PIK3CG, AKAP8, GPNMB, ID2, EGR2, NRG1, EED, ZFYVE9, SOCS3, NCOA1, FGFR1, RFC4, FGF3, NDUFA6, FST, EIF2AK1, FCGR1A, FGF7, TLX2, ACHE, INPP5A, PIGC, SNRPD1, EMD, ERCC2, KRT10, CIT, MAML2, MAP2K1, GFRA1, RANGAP1, DAPK1, E2F6, NLRP1, MAP3K14, MYO3A, ADAM10, RAD17, NT5E, MCM7, VAMP8, DR1, ID1, CLTC, SNRNP70, SPG7, EDA, CSF1R, DLG1, DDR2, AURKB, PRKD3, GJB1, MARCKS, PTPN2, TIE1, HOXA3, RAB35, TSPYL2, CSF2, STAT6, APEX1, PSMD4, GZMB, TNFSF10, PTK2, QKI, RAD9A, MED23, FBL, STRAP, BAG1, MORF4L1, PTPN11, TFPT, MRE11, CAMK4, EIF6, CDK7, UBE2I, PIP4K2A, SIX3, CHAT, PAICS, FURIN, MDM2, ANXA7, CCT4, IGF1R, MIF, VEGFD, WASF3, MITF, CKS1B, DLG5, GRB2, ATP2B1, CBX1, TFPI, RAB1A, CYCS, WNT5A, PRNP, CCNT2, F9, ENPEP, ANTXR1, CDC5L, IGFBP6, FOXN3, HIPK2, EZH2, DST, SOX6, S100A2, TEC, GATA3, PAK2, BIRC7, PLAT, NEUROG1, CABP2, SNAP25, HSPBP1, AGAP2, ARFRP1, PLP1, RPS6KA3, AR, F8, GRK5, RTN4, LGALS1, GAB1, PPP1R13B, PPP6C, EPHA4, NF2, TTC1, TRRAP, CCND3, HFE, G3BP1, PPP2R1A, GAS6, PRL, ROS1, TAC4, VIM, HDAC2, MAP4K4, CTSS, MAPK12, NR5A2, SKP2, HK2, PRELP, MCM6, AMH, MET, FGF6, MYLK, DGKA, XRCC5, PTGFR, PPP3CB, GTF2E2, TBK1, VCAM1, APAF1, CLDN4, RAB8A, PRPS1, UBE2V2, CHUK, ITGB3, PRRC2A, VDAC2, CCL27, CSNK1G1, HSPD1, PAPSS1, THBS1, PEX2, BIN1, ESR2, PTPRN2, HSF2, FZD5, CPB2, ADRA1D, GNPAT, DPP4, BLMH, GRK3, CUL3, FOXL2, HTT, CDK17, COX5A, CHRND, SPINT2, AGTR1, ECT2, ANGPT1, MAST2, NPAT, TOP2A, BLK, FLII, CDKN2B, ABL2, CDK13, GAST, GFI1B, TNC, STK4, DLL1, GMNN, VEGFA, TSPO, TPM2, PRKACA, CCNE1, PRKCA, RECQL5, MDK, TNNI3, CXCL9, MPL, DNAJC7, S100A10, IDH1, SCNN1A, PAFAH1B1, POLE3, UCN, PRKDC, PSMA3, GUCY2D, MAPK7, DCTD, TNFRSF6B, SMARCA1, LITAF, CTNNB1, SP100, ANAPC10, RFXANK, PPM1A, CTSE, APBB3, LAMP1, PSG4, PA2G4, APPBP2, TRIB3, GRN, RAD21, BSG, FCGR3A, SAFB, EDAR, SEPHS1, FBXW7, IGF2R, ICAM4, KCNE1, EP400, POLR2K, EYA1, PSMA7, S100A4, SMAD7, GATA2, COPS4, PDE4D, MAP2K6, NTSR1, RPS6KA1, PDP1, RPA1, DCK, CSF3R, WASF2, EP300, HRAS, DNMT3B, CHEK2, RCAN1, MAPK11, IL31RA, TNFRSF10B, RAP2A, CD86, UBA1, PRKAA1, NSG2, NOS3, LPL, ACTB, ERBB3, CSNK2A1, LASP1, ACVR1, SMAD5, STK38, JUNB, CD80, PPIB, MAPK10, MAPK15, ACVR2B, LHCGR, CCND1, LPA, PTPRK, IGBP1, NES, MT2A, INPPL1, FUS, AMPH, MSC, DDIT3, SERPINE1, OPRK1, PSMC2, NOL3, MAP2K4, CCNT1, SFN, CD14, EPHA3, EIF4E, AKAP11, RASSF8, EEF1A1, RAPGEF1, ACO2, PRDX2, CD44, MAP3K5, G6PD, MAN2B1, HSP90B1, EIF3H, BMP3, GNAS, IKBKE, GATA6, GSK3B, PPM1F, CRKL, MMP25, ADIPOQ, PPP2CA, EDN1, IGFBP4, GSTM4, PAK3, RAD23B, ARNT, GLI1, RACK1, GRIK1, GCGR, COPA, VPS33B, RHOH, ASCL2, SYT2, ARHGDIA, MMP14, PLK2, TNNT1, PTGDR, FASTK, IMMT, FYN, DAG1, NPY, POLR2B, GTF2A1L, CSF1, ETF1, SIL1, PIK3C2B, SUMO1, IVNS1ABP, MYO6, MYB, RET, STAT3, ULK1, SERPINF2, KAT5, ORC2, IL6R, PRKAR2B, FOSL2, NBN, TRAP1, MDFI, IGF2, BRD3, KCNMA1, BMI1, NEDD8, FADD, AMHR2, SRC, RAB31, FOS, PPP2R1B, PSTPIP2, MARK1, HPR, WNT7A, STAT1, EGF, CSNK1G2, MAP2K2, FXN, KCNH2, GCM1, PIN1, ROR2, ELF5, TYK2, LLGL1, CFTR, KLF4, POMC, SMC1A, EN2, HSPA4, TFG, DYRK1A, KIF3A, MACF1, CR2, STK39, SNU13, MTSS1, PTPRD, PTP4A1, MXD1, XRCC6, S100B, PRKD2, CXCL5, GRP, TPD52L1, MAPKAPK3, MAP4K5, TWIST1, HHEX, RIPK3, KRAS, NOLC1, GATAD2A, HOXB7, CAT, RDX, GADD45B, BRF1, CDH3, PAEP, MAFG, PLCB1, AMFR, USP5, EIF2AK2, PPFIA1, PLEK, NR1H4, RYR2, GAS7, ASAH1, FLNB, BYSL, CORT, HBP1, EPHA2, MCRS1, CCR1, SHBG, KRIT1, MRTFB, ADCY10, TOMM20, IL2RA, EGLN1, PDGFA, POLA1, CTSD, POR, HOPX, PFKFB2, KLF2, MYCN, DAP3, DLK1, CKMT2, PI4KA, CYBB, NOP2, HBEGF, SETDB1, TXK, BCR, NCOA2, WRN, LIMK2, IRS4, CD4, AKT3, GPSM2, NELL1, EIF2B1, RALA, SOD2, SLC9A1, SCFD1, PRKN, MINK1, PTPRN, GYPC, IL1A, BAD, MAPK13, NFIC, CCNA1, HK1, CD27, PSMB4, CRK, TYRO3, WARS1, SMAD4, IRS1, PRKAR1A, ALK, SP2, ZNF354A, TRIM24, PTPRH, MAD2L1, GRB7, NOTCH2, FZD9, DNAJB1, PPP2R5C, SRF, PTPRS, CCNG1, AHR, JAK3, CPNE7, MYC, VEGFB, PGD, DDR1, SCYL1, DSP, MST1, BCL6, RASA1, SHC1, BMPR1A, HEY2, XCL1, PIM1, CASP8, DNMT1, MAPK9, BTG1, FGF10, RNF130, RBBP4, TADA3, CDKN1B, ALB, BMP6, DMTN, SUMO3, SERPINB2, PTN, RPS6KA5, RHOJ, FGF9, ADA, RBM4, CTSL, EFNA5, PTH, USP11, TOP1, PIK3CA, ITGA9, AXL, SNRPA, MARK2, NMT1, PCSK7, KLF10, DNAJA3, E2F1, TEAD4, DROSHA, EFEMP2, RELA, RIPK2, EN1, MEIS1, SLC4A1, APOD, CDKN1C, MLXIPL, VCAN, CCNC, IL4, GRK2, FGF18, IL21, PCNT, SLC35A2, VHL, ITGA3, MYO5A, BRAP, CACNA1B, GRIA3, PDPK1, KRT18, AIMP1, ATF2, WNT2, PRLR, GJA1, NR1I3, EPHA5, NELFCD, ADD1, FER, CALR, SMURF1, KRT7, RPS6KB1, SCNM1, PHB1, XRCC4, ITGAV, NR5A1, FAT1, NPHS1, GPI, TP53, IRAK3, OFD1, RNF14, MRAS, AIFM1, RCHY1, IL13, DIABLO, IKBKB, GC, DNM1, NUP98, MAP3K13, ATRX, PSMA1, CALM1, KIF22, TLR2, PFKP, CDC6, UBR1, PTPRO, TLR1, TFB1M, F2, ERRFI1, ACVRL1, CXCR4, ADORA1, HIPK1, FBN1, CDH15, MAP3K3, MID1, FASLG, CXCL8, TACC2, IRF1, VPS18, MAGI2, CNOT3, BMPR2, CCL2, CEP250, NOG, CCL16, TLK1, NCSTN, EHMT1, VDAC1, PTPN7, MAPK8, SYT1, HSP90AB1, TRIO, ACE2, PSAP, EDN3, EEF1A2, UHRF1, CCL20, ITGA2, RAPSN, MUSK, CD163, PTPN5, EIF5A, PFN1, MPP3, CRH, CHRM1, TTR, JAK2, ITGA6, TSC1, ORC4, SOX1, RAC2, HDAC8, PLD1, PAX6, PROC, CDKL1, GYS1, ABL1, PTEN, LPP, RCC1, PALLD, MARK4, GAD2, MTA2, GFAP, TAB2, BMP7, CLTB, RHOA, SCYL2, SRSF6, RBL1, ACE, PDGFB, PAK4, PRKD1, CDC45, TNFRSF11B, HRG, CNTFR, PSMC6, DUSP4, PPARD, COL8A1, TSG101, CDK8, MYD88, PPP1R12A, DLG2, HNF1B, AGT, STX1A, C4B, PDCD5, TAF10, ARPC3, NR2F1, AIF1, PGK1, PDHA1, TRAF4, RAD1, BTC, ATP2B4, CBS, KIF1C, STX2, ADAM17, SRFBP1, HDAC1, CRP, CD3D, NRF1, CLU, CHEK1, IL6, TTK, NEUROD2, JUP, PPP3CC, HSPA5, IGFBP3, MMP1, GLB1, FN1, MYH9, SIRPA, BTG3, NEUROD1, KISS1R, YWHAQ, SIRT6, PALS1, CUL1, CDKN3, CACNA1A, ATP2A2, PHF12, IL11, NECTIN1, RYK, GSN, C1S, LDLR, MAML1, MNAT1, SNCA, PLK1, NEK1, LYN, WNT1, COL7A1, MSH2, KCND2, GPX1, HOXB4, IL10, ADM, MCC, NCOA4, HLTF, COL2A1, CCNB1, APC, ASRGL1, STC2, PPP2CB, CBLB, ING1, SMPD1, NCOA3, MAS1, NFKB2, HMGB1, BMPR1B, IKBKG, ZAP70, KITLG, ETV6, TNFRSF1A, EPHB3, BCL2L1, FOXP3, HNRNPC, NRBP1, U2AF2, PKNOX1, ARAF, RAD18, PRKX, HCK, FLT1, EXOC4, REN, BECN1, LUM, BCAS2, PLK3, BANP, IGFBP1, POLB, STK35, CBFB, CHRNA1, GATA1, PVR, CDC42, DSG3, CD79A, PI4K2B, TLR3, CDH1, TSC2, CHPF, FHIT, ELAVL1, NAPA, PRKCZ, LIMA1, FGF17, IFNGR2, CITED2, LHX3, TNFRSF9, RPS6KA6, ESR1, FGFR3, CUL4A, CDK4, LAMA3, DYNLL1, WNK1, KIF23, STAP2, PRKCQ, PTPN12, EPHA6, CBX5, CDX2, RIT1, TFAP2A, ATM, SUMO2, UBE2B, BTG2, ULK2, CASK, SDC4, TRDMT1, NUAK1, PIK3CB, CAPN2, TGFB3, AIRE, PIGR, MMP7, PTCH2, NDN, PTCH1, CA2, STAT5A, MARK3, SMARCB1, RALBP1, PPP2R5E, RPS6KB2, RUNX1T1, PDK1, MCM5, STK24, GAB2, FZR1, CREB1, NFIX, TNFRSF25, CXCL10, KEAP1, IL1RN, YES1, ARID3A, AVP, PRKG1, FLAD1, MKI67, ELAVL4, AP1S2, NR6A1, PTPN13, LIFR, GOPC, NR0B1, PLAU, MALT1, PTPRJ, IFITM2, TGFBR2, TNPO1, SHH, TXNRD1, S100A6, FXYD1, PPP1R15A, CCNA2, MMP11, HOXD13, SH2D1A, SOX9, HR, NR0B2, CABP1, TNFRSF1B, NKX2-5, CDC25B, SPP1, MAPK14, PIN4, ITK, NR4A3, DKK1, CDH2, DYRK1B, SSTR2, CDC27, FGF8, TOP2B, NTRK3, PCM1, IGF1, STK11, METAP2, RUNX1, CHRNB1, KRT81, ANAPC5, SMAD1, IFNG, PDGFRA, STX5, APEH, MAX, ZIC3, CLSPN, PTPN3, WEE1, BCOR, CERS2, COL1A1, GSK3A, LSR, CDK5, FCGR2A, ZFPM2, PSMD7, TNFSF15, HDAC4, ELANE, MPP2, FABP4, MATN1, TFRC, JAK1, SH2D3C, MELK, TRPC6, KLK3, PPP3R1, LCK, NME7, ELN, POLI, CLDN1, PEX12, MLH1, KIT, NCR1, CCND2, CABLES1, LYST, MC4R, TNNI3K, DCX, AKT1, F7, C4BPA, PIK3R1, CSNK1E, RGS2, F2R, WAS, GUCY2C, EDNRB, CD177, ASCL1, PKD1, IRAK4, PSMC4, DYNC1H1, NDOR1, GLS2, DGKD, UCN2, AGRN, L3MBTL1, ACP1, SCNN1B, LTA, TGFBR1, RHOD, PLA2G1B, OSM, ELF3, BUB1B, SMG1, JAM2, MAFB, ING3, CDK2AP1, NEK2, HMMR, CKAP4, SMARCA2, COPS2, SGK1, PTGER3, CELF1, CUL5, HSF1, RPS19, SCRIB, RAG1, PTPRA, HSPB1, MC3R, RAD51, FGF1, CXCL12, NR1H3, CSK, DLG3, TUBGCP3, MX1, LCN2, HMOX1, SOX10, LMNA, UHRF2, CKM, BRCA1, PIM2, DBF4B, S100A8, PDIA3, LEP, BAZ1A, CD34, BRIP1, DDB1, DCN, SSTR4, STAM2, PSMD2, PRKG2, ANXA1, PAK1, DUSP19, ITPKB, ACTR1A, HIPK3, TBP, HAND2, VIPR2, BIRC5, HGF, MGAT1, MCAM, BARD1, UBR5, DCC, FOXA2, SMAD3, ABCB1, PAX2, PSMB1, CD6, INSR, CTSB, CCNB2, APBB1, GSPT1, BMX, ANTXR2, PRP4K, PTPRE, FAP, CCR5, PPP1CA, TGFBR3, PIP5K1A, RBM8A, TIMP1, IRS2, EFNA2, FKBP4, PNRC1, PKD2, MDM4, CP, RAB9A, STX8, MAP3K20, FGF23, MCL1, CD63, GAS2, MBP, EEF2K, GLUL, ERN1, CAST, WWOX, SERPING1, LAMB3, EIF4G2, EIF2AK3, RNF111, E2F5, PRKCB, NASP, TAOK2, A1CF, TIMP2, APP, CASP3, ACACA, OXSR1, TTN, XPC, CDC7, PSMB5, RPS6KA2, BRAF, PSMC1, TGFBI, MAPKAPK5, NRAS, ANAPC2, TP63, CD244, BRDT, HSPA9, NFKBIA, IL3, MAPK6, RBFOX1, HDAC6, PFDN1, RYR1, IRAK1, PSIP1, AGRP, DAB2, RARA, XIAP, CTLA4, AGAP1, ACP3, BIRC2, JUND, CSNK2A2, HDAC5, TWF1, PROS1, ANAPC7, KCNA4, NF1, TCF7L2, SCN4A, NOTCH1, S1PR3, BATF, CASP1, SYVN1, MAP3K7, BAK1, IGFBP7, DLG4, CD47, SLAMF1, PPM1G, KDR, CDKN1A, DHH, CAMKK1, EPHA7, PML, CDH5, EIF2S1, NFE2, FANCA, ERBB2, FSHR, PDGFRB, CDC25A, ERCC3, APOA1, NTRK2, RAP1GAP, KRT8, MAPK3, NTRK1, RBM12, NDC80, RAE1, SULT1E1, PARP1, NCOR1, KLRB1, KLC1, KHDRBS1, CEBPG, RAD51B, SLC25A4, ELK1, SRRT, GDNF, PEA15, FKBP5, GLI2, CAMK2D, BAMBI, PIP, GRK4, IL2, CAMK1, HAP1, PSMD11, HMGCL, NR2C1, NR3C1, TP53BP1, STRADB, S1PR1, SCGB1A1, NOS1, CENPU, UBA2, RAN, EGFR, CXCL1, HAPLN1, CFLAR, PRKCE, TGIF1, VCL, MCM3, SST, MKNK1, MTMR9, ITGB1, CDC16, PSEN1, ETS1, TCEA1, UBA52, ERCC6, SH3BP1, RPS6KA4, CCN2, PLK4, EIF3E, CENPE, PTGS2, RAD50, TRPM7, ZBTB7A, MGMT, SYNGAP1, NUTF2, E2F3, LRSAM1, STK3, PTPRC, PEX7, SALL1, PPP4C, TRAF6, FCGR2B, LBR, FXYD3, HSP90AA1, FOXG1, MEN1, PMAIP1, POLL, PSEN2, TH, SF3B2, IFI35, KLK6, MAST3, PPARG, MNT, CDK2, GFI1, VRK3, CTTN, PRDX3, WFS1, RARB, YBX1, ABCC2, BCAR1, TESK2, SELL, XPA, HDAC3, IFNAR1, BRD4, KLF1, PLEC, BUB3, ENO1, CNTN1, HDAC9, SUCLG2, CNP, PPP2R5D, CRIPTO, EFTUD2, SUPT3H, ORC1, HNRNPK, ENAH, ALPL, NR1H2, SOX4, TRIP11, PPIG, NPR1, PKN1, COL17A1, SOX8, OGG1, PSME1, STX18, CD101, ERCC5, PPP2R3A, LCT, CTDP1, SLC2A1, CLK1, AURKA, SETBP1, ACAN, PHOX2A, SART3, BCL2L11, TIMP3, PDK2, CSAD, TEK, BCL10, MMP2, UCK2, OPRL1, ERBB4, TAB1, CD36, COPB2, CHAF1A, ECE1, HSPG2, MAP3K8, GRIA2, ERH, CDC23, CDC20, REV3L, KAT2B, GAK, NEK9, EIF4EBP1, SOD1, AGXT, SLC6A4, GRB10, NUDT3, TP53RK, FOXM1, SPHK1, PTPN4, YWHAE, NFKB1, OGT, PIP4K2B, BTF3, SPTA1, MAP3K12, TFAP2C, WT1, CCNH, LTA4H, CTNNBL1, JAG1, NKX2-1, KRT19, NR3C2, BLOC1S6, TNIK, SAG, BMP2, EIF1, CRIP2, RHO, FGFR2, RB1, PPP2R5A, MAD1L1, CAMK2A, FSCN1, CD28, SLBP, SERPINC1, SUPT20H, RBX1, BTK, TFDP2, S100A1, MMP13, BANF1, MAPK1, MCM10, CDC34, PPID, PTGDS, COL5A1, TCF4, PTPRF, PPP3CA, EEF2, PRKCI, TLR4, DUSP10, ILK, FANCG, NOS2, CFH, NR2C2, ZIC2, GSTP1, CETN3, SERPINA1, TGFB2, SLC8A1, TBX5, UBASH3B, GJA8, PIP5K1B, CDA, SF3B4, TRIM33, STK36, ENG, RANBP9, RBL2, FES, F12, PKN2, MECP2, FGF2, CUL4B, GLRX3, NME2, RAF1, CCNE2, ATR
Column: mmc15.xlsx-Supplementary_File_S4-Unnamed_2
Caption: Supplementary Table S4Gene sets used for enrichment

Paper: PMC9040018 (part 3 of 4)
